Paper: PMC12504412 (part 3 of 3)
Source: Rummagene, which extracts columns of genes from supplementary tables. Genes are given as human symbols even where the study used another organism, and not in the table's order.

Column: 12015_2025_10972_MOESM7_ESM.xlsx-Sheet1-gene_name
Genes (2470): AAK1 AASS AATF ABAT ABCA3 ABCC1 ABCC4 ABCE1 ABCG1 ABHD14A ABHD3 ABLIM2 ABTB3 ACACB ACKR3 ACOT9 ACSF2 ACTC1 ACTL6A ACTN4 ACTR3B ADAM15 ADAM22 ADAM23 ADAM9 ADAMTS12 ADAMTS15 ADAMTS3 ADAMTS9 ADAMTSL1 ADARB1 ADCY1 ADCY5 ADCYAP1 ADCYAP1R1 ADD3 ADGRA1 ADGRB1 ADGRD1 ADGRL1 ADGRV1 AFF2 AFG2A AFMID AGAP2 AGBL5 AGO4 AGPAT2 AGTRAP AHCY AHDC1 AHNAK AJAP1 AJM1 AJUBA AK7 AKAP3 AKAP5 ALCAM ALDH1L2 ALDH5A1 ALDH9A1 ALG8 ALK ALPL ALYREF AMER2 AMER3 AMMECR1 AMPD2 ANGPTL2 ANK1 ANKFY1 ANKRD13A ANKRD55 ANKRD6 ANKRD9 ANKS1A ANKS6 ANLN ANO6 ANOS1 ANP32A ANP32B ANP32E ANTXR1 ANXA1 ANXA2 ANXA5 AOC2 AOPEP AP2A1 AP2M1 AP3B1 AP3B2 APBB1 APC2 APCDD1 AR ARG2 ARHGAP1 ARHGAP10 ARHGAP11A ARHGAP15 ARHGAP28 ARHGAP33 ARHGAP35 ARHGAP36 ARHGEF12 ARHGEF26 ARHGEF39 ARHGEF9 ARID1B ARID5A ARID5B ARL10 ARL4A ARL6IP6 ARMC3 ARMCX1 ARNT2 ARPP21 ARRB1 ARX ASF1B ASGR1 ASIC4 ASPHD2 ASPM ASS1 ASTN1 ASXL3 ATAD2 ATF1 ATF3 ATIC ATN1 ATOH7 ATP11A ATP13A2 ATP2A3 ATP2B2 ATP2B4 ATP6V0A1 ATP6V0C ATP6V0E2 ATP8A1 ATP8A2 ATP9A ATRNL1 ATRX AURKA AURKB AVL9 AXL B2M B3GALNT2 B3GALT1 B3GALT2 B3GAT1 B3GLCT B3GNT5 B4GALNT1 B4GALT1 BAG3 BAMBI BARD1 BARHL2 BARX1 BAZ1A BBC3 BCAR3 BCAT1 BCCIP BCKDHB BCL2L11 BCL2L12 BCL7A BCL9 BDH2 BEND7 BET1 BHLHE22 BHLHE23 BHMT BIRC5 BLCAP BLM BMF BMP2 BMP7 BMPR1B BOC BRCA1 BRD7 BRINP1 BRIP1 BRPF3 BSN BTBD17 BTBD3 BTBD9 BTG2 BTG3 BTN2A2 BTRC BUB1 BUB1B C11orf96 C17orf58 C18orf54 C1QL1 C1orf50 C1orf53 C22orf42 C2CD3 C2CD4C C4orf46 C6orf118 CA11 CA8 CAAP1 CABIN1 CABLES1 CABLES2 CABP1 CABP7 CACHD1 CACNA1C CACNA1E CACNA2D2 CACNB2 CACNB3 CACNG6 CACNG7 CACNG8 CADPS CALB1 CALCOCO2 CALD1 CALR CAMK1D CAMK1G CAMK2A CAMK2B CAMK2G CAMK4 CAMKK1 CAMSAP1 CAMTA1 CAND2 CAP2 CAPN1 CAPN5 CAPN6 CASK CASKIN1 CASP3 CASP7 CASTOR2 CASZ1 CAVIN1 CBFA2T2 CBFB CBLN1 CBLN2 CBX5 CBX6 CBX8 CCDC146 CCDC150 CCDC18 CCDC184 CCDC28B CCDC3 CCDC33 CCDC34 CCDC59 CCDC77 CCDC80 CCDC85A CCDC86 CCDC88A CCDC88B CCDC88C CCNA2 CCNB1 CCNB1IP1 CCNB2 CCND1 CCNO CCSAP CD164 CD55 CD83 CD99 CDC14A CDC20 CDC20B CDC25B CDC25C CDC45 CDC6 CDC7 CDCA2 CDCA3 CDCA4 CDCA5 CDCA7 CDCA7L CDCA8 CDH10 CDH12 CDH20 CDH22 CDH6 CDHR2 CDK1 CDK16 CDK18 CDK2 CDK2AP2 CDKAL1 CDKN1A CDKN1C CDKN3 CDS2 CDT1 CDYL CELF1 CELF4 CELF5 CELSR1 CELSR3 CEMIP2 CENPA CENPE CENPF CENPH CENPI CENPK CENPL CENPM CENPN CENPU CENPW CEP135 CEP152 CEP170B CEP44 CEP55 CEP76 CEP83 CERKL CETN3 CFAP298 CFAP43 CFAP52 CFAP57 CFC1 CGNL1 CHAF1A CHAF1B CHD1L CHD3 CHD9 CHEK2 CHGA CHL1 CHMP2B CHN2 CHODL CHPT1 CHRAC1 CHRDL1 CHRM4 CHRNA1 CHRNA3 CHRNA5 CHRNB1 CHRNB2 CHRNB4 CHST1 CHST15 CHST2 CHST3 CHST8 CIB1 CIC CILP2 CIMAP3 CIP2A CKAP2 CKAP2L CKS1B CKS2 CLASP2 CLINT1 CLIP2 CLMN CLN6 CLOCK CLSPN CLVS1 CLVS2 CLYBL CMC1 CMSS1 CMTM3 CMTM6 CNIH2 CNKSR2 CNN3 CNNM2 CNPY3 CNR1 CNTLN CNTN2 CNTN6 CNTNAP4 COCH COL11A1 COL18A1 COL1A1 COL1A2 COL22A1 COL2A1 COL4A5 COL4A6 COL5A1 COL5A2 COL6A2 COLEC12 COPG2 COQ2 CPAMD8 CPE CPLX2 CPNE2 CPS1 CPT1A CPT1C CRABP1 CREB3L2 CREB5 CREG2 CRISPLD1 CRLS1 CROT CRTAP CRTC1 CRYBG3 CRYZ CSDC2 CSMD2 CSMD3 CSRNP2 CSRNP3 CTDSP1 CTIF CTNNAL1 CTNND2 CTSC CUL1 CUX2 CX3CL1 CXCR4 CXXC4 CYB5A CYBA CYGB CYLD CYP26B1 CYP46A1 CYTH1 DAB1 DAB2IP DACH1 DACH2 DACT1 DAGLA DAP DARS2 DBF4 DBI DBN1 DBNL DBX1 DCAF13 DCC DCHS1 DCHS2 DCLK1 DCLK2 DCT DCTN4 DCTPP1 DDC DDX25 DDX31 DDX54 DEK DENND1B DENND6B DEPDC1 DEPDC1B DGKB DGKK DGKZ DHFR DHX37 DIO3 DIP2B DIPK2A DIRAS2 DISP2 DLG2 DLG4 DLG5 DLGAP3 DLGAP5 DLL1 DLL3 DLL4 DLX1 DLX2 DLX5 DLX6 DMD DMRT3 DMRTA1 DMRTA2 DMTN DNA2 DNAAF1 DNAAF10 DNAAF3 DNAAF5 DNAH9 DNAJC15 DNAJC3 DNAJC6 DNASE2 DNM1 DNM3 DNMT3A DNMT3B DNPH1 DOCK1 DOCK3 DOCK4 DOCK5 DOCK6 DOK4 DORIP1 DPF3 DPH2 DPM1 DPPA4 DPY19L1 DPYSL2 DRAXIN DRC8 DRD2 DRP2 DSC2 DSCAM DSEL DSG2 DSN1 DSP DTL DTNB DTX1 DTX2 DTX4 DUSP15 DUSP4 DUSP6 DYNC1H1 DYRK1A DYRK3 E2F1 E2F2 E2F7 EBF2 EBF3 EBF4 EBPL ECEL1 ECI2 ECT2 EDC4 EDEM2 EDIL3 EEF2K EEIG2 EFCAB11 EFCAB12 EFEMP1 EFHD1 EFNA4 EFNA5 EFNB1 EFNB3 EFS EGR1 EHD4 ELAPOR1 ELAVL2 ELAVL4 ELF1 ELFN2 ELK3 ELL2 ELMO1 ELMO2 ELN ELOVL2 ELP4 EMC2 EMILIN3 EML3 EML5 EMP2 ENC1 ENO1 ENO2 ENOX1 ENTPD4 ENTPD6 ENTREP2 EOMES EPB41 EPB41L1 EPB41L2 EPHA4 EPHA5 EPHA7 EPHB1 EPHB4 EPHX1 EPM2AIP1 EPOP ERBB4 ERC1 ERCC6L ERGIC1 ERI1 ERLIN1 ERMAP ERO1B ESF1 ESPL1 ESYT1 ETV6 EVI5L EVL EXO1 EXOSC8 EXOSC9 EXT1 EXTL1 EYA2 EZH2 EZR FAH FAHD2B FAM110A FAM111B FAM117A FAM124A FAM13A FAM13C FAM149A FAM161B FAM167A FAM168A FAM171A2 FAM181B FAM20C FAM222A FAM229B FAM241B FAM78B FANCD2 FANCE FANCI FARP1 FAT1 FAT3 FBL FBLIM1 FBLL1 FBLN2 FBN1 FBN2 FBXL18 FBXL20 FBXL7 FBXO41 FBXO5 FBXO8 FBXW2 FDX1 FEM1A FER FERMT2 FEZF1 FEZF2 FGF14 FGF19 FGF3 FGFR1 FGFR1OP2 FGFR2 FGFR3 FGFRL1 FHOD1 FIGN FILIP1 FJX1 FKBP10 FKBP14 FLNC FLRT1 FLRT2 FMN2 FN1 FNBP1L FNDC3B FNDC4 FNDC5 FNIP2 FOXG1 FOXJ3 FOXM1 FOXN4 FOXO6 FOXP2 FOXP4 FPGT FRA10AC1 FREM2 FRMD3 FRMD4B FRMD6 FRS3 FRY FRZB FSCN2 FST FSTL1 FTO FXN FXYD6 FYCO1 FZD1 FZD2 FZD4 FZD5 FZD7 FZD8 GAB2 GABBR1 GABRA2 GABRA3 GABRB2 GABRB3 GABRD GABRE GABRG1 GABRG2 GABRQ GAD1 GAD2 GADD45A GADD45G GAL GALM GALNT10 GALNT12 GALNT13 GALNT16 GALNT18 GALNT7 GALNT8 GALNT9 GAP43 GAR1 GAREM1 GARNL3 GAS2L1 GAS2L3 GATM GBF1 GCA GCAT GCK GCNT1 GDF7 GDPD2 GEMIN2 GFOD1 GFOD2 GFPT2 GFRA1 GFY GGA2 GGCT GGN GINS1 GINS2 GINS3 GINS4 GIT2 GJA1 GJD2 GLA GLDC GLI2 GLI3 GLIS3 GLMP GLRX GLUL GLYCTK GMDS GMNC GMNN GNAI2 GNAL GNAO1 GNAS GNG12 GNG5 GNL1 GNL3 GNPNAT1 GNPTAB GNRH1 GOLIM4 GOSR2 GPBP1L1 GPC3 GPLD1 GPR137B GPR137C GPR162 GPR173 GPR176 GPR27 GPR39 GPR45 GPR50 GPR6 GPR63 GPRASP2 GPRC5B GPRC5C GPRIN3 GPSM1 GPSM2 GPX1 GPX8 GRB10 GREB1 GREB1L GREM2 GRIA1 GRIA2 GRIA4 GRID2 GRIK2 GRIK3 GRIK5 GRIN2B GRIN3A GRM1 GRM3 GRM7 GRTP1 GSN GSTP1 GTF2F2 GTF2H2 GTF2H3 GTF2IRD1 GTSE1 GUCY1A2 GVQW3 GYS1 H1-0 H1-2 H2AJ H2AX H2AZ1 HACL1 HAS3 HAT1 HAUS4 HAUS6 HAUS8 HCN2 HCN4 HCRT HDAC6 HEATR5B HEBP1 HECTD4 HEG1 HELB HELLS HEPH HERC1 HES1 HES6 HEXB HEY1 HGSNAT HHAT HIBADH HIBCH HIVEP2 HJURP HK2 HLA-DQB1 HLA-E HMGA2 HMGB1 HMGB2 HMGCLL1 HMGN2 HMGN3 HMGN5 HMMR HNRNPA2B1 HNRNPM HPCAL4 HPRT1 HPS1 HRH3 HS3ST1 HS3ST2 HS3ST4 HSD11B1L HSD11B2 HSD17B1 HSDL2 HSP90B1 HSPA12A HSPB1 HSPD1 HSPE1 HSPG2 HSPH1 HTRA1 HUWE1 ICA1L ICE2 ID1 ID2 ID3 IDE IDH3A IER2 IER3 IER5 IER5L IFFO2 IFITM2 IFITM3 IGDCC3 IGF2BP1 IGFBP4 IGFBPL1 IGLON5 IGSF1 IGSF21 IGSF22 IKBIP IL13RA1 IL17RA IL6ST ILDR2 IMPA2 INAVA INCENP INHBB INPP1 INPP4A INPPL1 INSM1 INSR INSRR INSYN1 INTS14 INTS6 IPO13 IQCN IQGAP1 IQGAP3 IQSEC1 IQSEC2 IQSEC3 IRAK4 IRF2BP2 IRF2BPL IRGQ ISL1 ISLR2 ITGA2 ITGA3 ITGA5 ITGA6 ITGAV ITGB3BP ITGB5 ITPK1 ITPKB IVNS1ABP JAG1 JAK2 JAM2 JAM3 JPH4 JRK KANK2 KANTR KATNAL2 KBTBD11 KCNA3 KCNAB1 KCNAB2 KCNB1 KCNB2 KCNC1 KCNC3 KCNF1 KCNG1 KCNJ9 KCNK10 KCNMA1 KCNN3 KCNQ2 KCTD15 KCTD7 KDR KDSR KIAA0319 KIAA0513 KIAA1549 KIAA1549L KIAA1755 KIAA1958 KIDINS220 KIF11 KIF14 KIF15 KIF18A KIF18B KIF19 KIF1A KIF1B KIF1C KIF20A KIF20B KIF21B KIF22 KIF23 KIF24 KIF26B KIF2C KIF3C KIF4A KIF5A KIFC1 KIFC3 KIRREL1 KISS1R KIT KITLG KLC1 KLC4 KLF12 KLF13 KLF16 KLF6 KLHDC10 KLHDC8A KLHDC8B KLHL1 KLHL11 KLHL14 KLHL18 KLHL25 KLHL3 KLHL35 KLHL4 KLHL42 KMT2C KMT5B KNL1 KNOP1 KRABD2 KREMEN1 KRT8 KSR2 L1CAM LAMB1 LAMB2 LAP3 LAPTM4A LAPTM4B LARP7 LASP1 LDAF1 LDAH LEF1 LFNG LGALS3BP LGI2 LGMN LGR4 LGR5 LHFPL2 LHFPL4 LHFPL6 LHX2 LHX9 LIMCH1 LIMD1 LIMS1 LIN9 LITAF LIX1 LMO2 LMTK2 LMTK3 LMX1A LNP1 LONRF1 LONRF2 LOXL2 LPAR1 LPAR4 LPAR6 LRAT LRATD1 LRATD2 LRCH1 LRFN1 LRIG3 LRP1 LRP10 LRP2 LRP4 LRP8 LRR1 LRRC17 LRRC55 LRRC75B LRRC8C LRRN1 LRRTM3 LSM6 LSR LTA4H LTBP1 LTBP3 LTBP4 LTV1 LURAP1L LUZP1 LUZP2 LY6H LYAR LYPD1 LYPD6 MAB21L1 MAB21L2 MACF1 MAD2L1 MADD MAF MAFB MAFF MAGED1 MAGED4B MAGEL2 MAGI2 MAGOH MAGOHB MAGT1 MAL MALT1 MAML2 MAML3 MAMLD1 MAN2A1 MAN2B2 MANEA MANF MAP1LC3A MAP3K1 MAP3K20 MAP3K3 MAP3K9 MAP7 MAP7D3 MAPK4 MAPK8IP3 MAPKAPK2 MAPKAPK3 MAPRE3 MAPT MARCHF1 MARCHF4 MARCHF6 MAST3 MAST4 MASTL MAT2B MB21D2 MBNL3 MBOAT7 MBP MCAM MCCC2 MCF2L MCHR1 MCIDAS MCM10 MCM2 MCM3 MCM4 MCM5 MCM6 MCM7 MCM9 MCTP1 MDFIC MDGA2 MECOM MECP2 MED12L MED30 MED4 MEF2C MEGF8 MEIS3 MELK MELTF MERTK MEST METTL15 MFAP4 MFGE8 MFNG MGAT3 MGAT4A MGAT4B MGAT4C MGAT5 MGME1 MGMT MGRN1 MGST1 MIB1 MID1 MID2 MINAR1 MINDY1 MIPEP MIS18A MIS18BP1 MKI67 MLF1 MLLT1 MLXIP MMP14 MMP17 MMP24 MMS22L MNT MOB1A MOB3B MOV10 MPP2 MPP3 MPPED1 MPPED2 MPRIP MRC2 MREG MROH1 MRPL11 MRPL14 MRPL16 MRPL3 MRPS6 MRTO4 MSI1 MSL1 MSRA MSX1 MTAP MTCL1 MTCL2 MTFR1 MTHFD1 MTHFD2L MTM1 MTMR10 MTMR4 MTMR7 MTSS1 MTUS1 MTUS2 MUC3A MXD1 MXD4 MYB MYBL1 MYBL2 MYCBP MYCBP2 MYCL MYCN MYH7 MYL12A MYLIP MYLK MYO10 MYO18A MYO1E MYO3A MYO5A MYOF NAALAD2 NACAD NAF1 NALCN NALF2 NANS NAP1L3 NASP NAT10 NBEA NBPF1 NBPF19 NCAN NCAPD2 NCAPG NCAPG2 NCAPH NCBP3 NCKAP5 NCOA7 NDC1 NDC80 NDE1 NDRG2 NDRG3 NDST1 NDST3 NDST4 NEDD1 NEDD4L NEDD9 NEFH NEFL NEK11 NEK2 NEK6 NEK7 NEMP1 NET1 NEURL1 NEURL1B NEUROD1 NEUROD4 NEUROG1 NEUROG2 NEXMIF NFAT5 NFATC4 NFE2L2 NFE2L3 NFKB2 NFKBIB NGB NGFR NHLH1 NHLH2 NHS NHSL1 NHSL2 NIBAN2 NIF3L1 NIN NINJ1 NIP7 NISCH NKAIN2 NKAIN4 NKD1 NLGN2 NLGN3 NME4 NMNAT2 NMNAT3 NOC3L NOG NOL4 NOP14 NOPCHAP1 NOS1AP NOTCH1 NOTCH2 NOTCH3 NOVA1 NPM1 NPR2 NPTX1 NPTX2 NPY2R NQO1 NR2E1 NR2F1 NR2F2 NR4A2 NRARP NRCAM NRG1 NRG3 NRGN NRIP3 NRN1 NRP1 NRSN1 NRXN2 NRXN3 NSD3 NSF NSRP1 NT5C2 NT5DC1 NTMT1 NTN1 NTRK1 NTS NUAK2 NUDT1 NUDT15 NUDT3 NUDT4 NUDT5 NUF2 NUMBL NUP107 NUP37 NUP62CL NUTM2D NWD2 NXN NXPH1 NXPH4 OAF OAZ2 OCIAD2 OLFM1 ONECUT3 OPN3 OPRL1 ORAI1 ORC1 ORC6 OSBPL1A OSBPL3 OSBPL5 OSGIN2 OSTC OTP OTX1 OXCT1 OXR1 OXTR P2RX3 P3H4 P4HA1 P4HA2 PACC1 PACS1 PACS2 PACSIN1 PAG1 PAICS PAK3 PAK5 PALM PALM3 PAQR3 PARD3B PARP1 PARP4 PARP6 PARP8 PARPBP PAX6 PBK PBXIP1 PCBD1 PCDH1 PCDH18 PCDH19 PCDH7 PCDH9 PCDHA12 PCDHA4 PCDHA6 PCDHAC1 PCDHAC2 PCDHB12 PCDHB14 PCDHB15 PCDHB3 PCDHGA10 PCDHGB7 PCLO PCNA PCP4 PCSK5 PCSK6 PCTP PCYT1B PDE10A PDE1B PDE4A PDE4D PDE4DIP PDE7A PDE9A PDGFD PDIA4 PDLIM4 PDLIM5 PDPN PDZD4 PDZRN3 PDZRN4 PEA15 PEG10 PEX5L PFAS PFKFB4 PFKM PFKP PGBD5 PGM2 PGPEP1 PHACTR1 PHACTR3 PHC1 PHF2 PHF21A PHF5A PHGDH PHLDA1 PHLDB1 PHLDB2 PHTF2 PIANP PIF1 PIGA PIGBOS1 PIGW PIMREG PIP4K2B PIR PKMYT1 PKN3 PKNOX1 PKNOX2 PKP2 PLAAT3 PLAG1 PLCB1 PLCB2 PLCD4 PLCE1 PLCL1 PLCXD1 PLCXD2 PLEC PLEKHA4 PLEKHA7 PLEKHA8 PLEKHB1 PLEKHF2 PLEKHG3 PLEKHH1 PLEKHM3 PLIN3 PLIN5 PLK1 PLK3 PLK4 PLOD2 PLPP3 PLPPR1 PLTP PLXDC2 PLXNA1 PLXNA2 PLXNA3 PLXNB3 PMAIP1 PMEL PMM1 PNMA2 PNMA8A PNMA8B PNP PNPLA6 PNPT1 POC1A POC1B PODXL POFUT3 POGLUT2 POGLUT3 POGZ POLR1H POLR3K POMK PON1 POP1 POPDC1 POR POU2F1 POU3F3 PPAT PPFIA4 PPIF PPIL6 PPM1E PPM1K PPP1R13B PPP1R14C PPP1R17 PPP1R9A PPP2R2B PPP2R2C PPP2R5A PRCP PRDM10 PRDM11 PRDM8 PRDX1 PRDX4 PRDX6 PREPL PREX2 PRICKLE1 PRKACB PRKAR1B PRKCA PRKCB PRKCI PRKD3 PRMT2 PRMT3 PRMT8 PROM1 PROX1 PRPS1 PRPS2 PRR11 PRR29 PRR7 PRSS23 PSD2 PSMG1 PSMG2 PSPN PSRC1 PSTPIP2 PTBP1 PTCH1 PTCH2 PTCHD1 PTCHD4 PTGER3 PTGFRN PTH2 PTK7 PTN PTPN14 PTPN5 PTPRD PTPRE PTPRJ PTPRN PTPRN2 PTPRZ1 PTTG1 PUM3 PUS7 PVR PWWP2B PWWP3B PXN PYGL QKI QSOX1 RAB26 RAB27B RAB34 RAB3C RAB9B RACGAP1 RAD18 RAD51AP1 RAD54L RADIL RADX RAI1 RALGPS1 RALYL RANBP1 RAPGEF1 RAPGEF2 RAPGEF5 RAPH1 RARA RASD1 RASL10B RASL11B RASSF3 RASSF8 RBBP8 RBFOX1 RBFOX2 RBFOX3 RBM20 RBM24 RBM38 RBM47 RBM4B RBMS1 RCC1 RCL1 RCOR2 RDH10 REEP2 REEP4 RELN REPS2 REST RET REXO2 RFC2 RFC3 RFC4 RFC5 RFTN2 RFX1 RFX2 RFX5 RFXANK RGMB RGS14 RGS16 RGS2 RGS20 RGS5 RGS8 RHBDL3 RHOBTB1 RHOBTB2 RHOBTB3 RHOC RHOG RHOU RHPN2 RIDA RIMBP2 RIMKLA RIMS1 RIMS4 RIOK1 RIPK1 RIPK2 RMC1 RMI2 RNASEH2B RNF112 RNF123 RNF182 RNFT2 ROBO1 ROBO3 ROR1 RP9 RPA1 RPA3 RPF2 RPGR RPL39L RPP25 RPS27L RPS6KA2 RREB1 RRM1 RRM2 RRS1 RSPH1 RSPO2 RTKN2 RTL5 RTL6 RTN1 RTN4RL1 RTN4RL2 RTP1 RTP5 RUNDC3A RUSC2 RXRA RYK S100A10 S1PR3 SACK1D SALL3 SALL4 SAMD10 SAMD11 SAMD14 SAMHD1 SAP30 SAPCD2 SAT1 SATB2 SAV1 SBF1 SBK1 SBK2 SCAMP2 SCARF2 SCG5 SCGN SCHIP1 SCML2 SCML4 SCN2A SCN3A SCN3B SCPEP1 SDC3 SDC4 SDF2L1 SEL1L3 SELENBP1 SELENOM SEMA3C SEMA3D SEMA3F SEMA4A SEMA4B SEMA4C SEMA4D SEMA5A SEMA6A SEMA6C SEPTIN10 SEPTIN3 SEPTIN4 SEPTIN5 SERP2 SERPINB6 SERPING1 SERPINH1 SERPINI1 SERTAD1 SERTAD2 SERTAD3 SETBP1 SETD1B SEZ6L SFRP1 SFRP2 SGIP1 SGO2 SGSM1 SH3BGRL SH3D19 SH3PXD2A SHANK1 SHANK2 SHANK3 SHC3 SHD SHISA6 SHISA7 SHISAL1 SHMT1 SHMT2 SHQ1 SHTN1 SIAH3 SIDT2 SIGIRR SIN3B SINHCAF SIPA1 SIX3 SIX5 SKA3 SKP2 SLC10A4 SLC12A5 SLC12A6 SLC16A1 SLC16A10 SLC16A3 SLC17A7 SLC18A1 SLC18A3 SLC1A1 SLC1A2 SLC1A4 SLC1A5 SLC1A6 SLC22A15 SLC22A23 SLC23A2 SLC24A1 SLC25A10 SLC25A23 SLC29A4 SLC2A13 SLC30A4 SLC32A1 SLC35B3 SLC35D4 SLC35E2B SLC35F3 SLC35F4 SLC35G1 SLC37A1 SLC39A11 SLC3A2 SLC41A1 SLC41A2 SLC44A1 SLC44A3 SLC45A1 SLC45A3 SLC4A2 SLC4A3 SLC4A8 SLC67A1 SLC6A1 SLC6A15 SLC6A9 SLC71A2 SLC8A2 SLC8A3 SLC8B1 SLC9A7 SLC9A9 SLC9B2 SLCO3A1 SLIT3 SLITRK1 SLITRK2 SLITRK5 SLITRK6 SLX4 SMAD3 SMAD7 SMAD9 SMARCA2 SMARCC2 SMARCD3 SMC2 SMC4 SMC5 SMIM10L2A SMIM17 SMIM30 SMIM32 SMIM45 SMPD3 SMURF2 SNAPC1 SNPH SNRNP48 SNRPA SNRPB SNTB2 SNX10 SNX2 SNX33 SNX5 SOBP SOCS7 SORBS3 SORCS1 SORCS2 SORL1 SOX1 SOX13 SOX2 SOX21 SOX3 SOX6 SP8 SP9 SPAG1 SPAG17 SPAG5 SPAG6 SPARC SPART SPATA18 SPATA20 SPATA31H1 SPATS2L SPC24 SPC25 SPDL1 SPEF1 SPINK5 SPOCK1 SPPL2A SPRED2 SPRED3 SPRY4 SPSB1 SPSB4 SPTAN1 SPTBN1 SRCIN1 SREBF2 SRGAP1 SRGAP3 SRRM3 SRSF1 SRSF2 SRSF3 SS18 SSB SSTR2 ST18 ST6GAL2 ST8SIA2 ST8SIA3 STAG1 STAG3 STAMBPL1 STAR STARD13 STARD8 STAT1 STC1 STIL STK17A STK26 STK3 STK32C STK35 STK38L STOML1 STOML2 STON1 STON2 STRA6 STRIP1 STRN4 STX1B STXBP5 SUCLG2 SULF1 SUMF1 SUMF2 SUSD2 SUSD4 SUSD6 SUV39H2 SV2A SVIP SVOP SWAP70 SYBU SYDE1 SYNDIG1 SYNE1 SYNGAP1 SYNGR1 SYNGR2 SYNJ1 SYNM SYPL1 SYT1 SYT16 SYT2 SYT4 SYTL2 TACC3 TAF8 TAFA2 TAGLN2 TAGLN3 TANC1 TANC2 TANGO6 TANK TAOK3 TBC1D12 TBC1D16 TBC1D24 TBC1D31 TBC1D8 TBKBP1 TCAP TCERG1L TCF19 TCF20 TCF3 TCF4 TCF7 TCF7L1 TCF7L2 TCFL5 TCP10L TCTA TEAD2 TEAD3 TECPR2 TEKT1 TENM4 TET3 TEX30 TFAP2A TFAP2C TFAP4 TFB2M TFDP2 TGDS TGIF1 TGIF2 TH THBS1 THG1L THOC3 THOC6 THRA THSD4 THTPA THY1 THYN1 TIAM2 TICRR TIE1 TIMCC TIMELESS TIMM10 TIMM50 TIMP3 TINCR TIPE1 TJP1 TJP3 TK1 TLE1 TLE4 TM2D1 TM7SF3 TMA16 TMED5 TMEM108 TMEM109 TMEM120A TMEM123 TMEM130 TMEM132A TMEM132C TMEM132D TMEM143 TMEM145 TMEM151B TMEM158 TMEM167A TMEM176A TMEM177 TMEM178B TMEM179 TMEM181 TMEM209 TMEM231 TMEM237 TMEM255B TMEM271 TMEM38B TMEM41A TMEM51 TMEM63C TMEM87B TMEM8B TMEM98 TMPO TMTC1 TMTC2 TMX1 TNFRSF10D TNFRSF19 TNIK TNRC6B TNRC6C TNS1 TNS3 TOE1 TOM1L1 TOM1L2 TOP2A TOR3A TOX TOX3 TP53 TP53I13 TP73 TPBG TPD52 TPPP3 TPX2 TRA2B TRAM1 TRAM2 TRANK1 TRH TRHDE TRIB3 TRIL TRIM21 TRIM25 TRIM26 TRIM46 TRIM5 TRIM56 TRIM59 TRIM62 TRIM65 TRIM67 TRIO TRIOBP TRIP10 TRIP13 TRIP6 TRMT11 TRMT2B TRMT6 TROAP TRPC4 TSC2 TSHZ2 TSKU TSPAN11 TSPAN12 TSPAN15 TSPAN18 TSPAN33 TSPAN6 TSPAN9 TSPYL4 TST TTBK1 TTC23 TTC3 TTC38 TTC9B TTF1 TTF2 TTK TTLL6 TTPAL TTR TTYH2 TTYH3 TUB TUBB6 TULP4 TUNAR TVP23A TWSG1 TYMS TYRO3 UACA UBA1 UBALD2 UBE2C UBE2E2 UBE2L6 UBE3D UCHL1 UCP2 UHRF1 UMODL1 UNC13A UNC13B UNC13C UNC5D UNC79 UNC80 UNCX USP1 USP11 USP13 USP22 USP27X USP32 USP44 USP45 USP51 UST UTP14A UTP20 UVRAG UXS1 VAMP3 VASH1 VASP VAT1L VAV2 VCAN VEGFA VGF VGLL4 VIM VPS13D VPS39 VPS53 VRK1 VSX1 VWA1 VWA5A VWC2 WDFY2 WDHD1 WDR12 WDR37 WDR43 WDR62 WDR83 WDR86 WDTC1 WIPF1 WIPF3 WIPI1 WLS WNK2 WNK3 WNT10B WNT3 WNT4 WNT5A WNT7B WNT8B WNT9A WSCD1 WSCD2 WWC1 WWC2 WWOX XBP1 XDH XKR4 XPNPEP1 XPO6 XPOT XRCC2 XYLT1 YAP1 YBX3 ZBED3 ZBTB16 ZBTB18 ZBTB4 ZBTB46 ZBTB7B ZBTB8B ZC3H12C ZC3H7B ZCCHC18 ZCCHC9 ZDHHC12 ZDHHC15 ZEB2 ZFHX2 ZFHX3 ZFP36L1 ZFP36L2 ZFP69B ZFP90 ZFYVE9 ZHX2 ZHX3 ZIC1 ZIC2 ZIC3 ZKSCAN2 ZMAT4 ZMIZ2 ZMYM3 ZMYND10 ZMYND11 ZNF10 ZNF17 ZNF250 ZNF264 ZNF275 ZNF304 ZNF324 ZNF385C ZNF445 ZNF460 ZNF470 ZNF474 ZNF484 ZNF486 ZNF506 ZNF532 ZNF536 ZNF540 ZNF543 ZNF544 ZNF548 ZNF605 ZNF608 ZNF618 ZNF646 ZNF671 ZNF674 ZNF69 ZNF704 ZNF708 ZNF71 ZNF710 ZNF713 ZNF718 ZNF749 ZNF771 ZNF772 ZNF774 ZNF778 ZNF792 ZNF8 ZNF805 ZNF853 ZNF91 ZNG1B ZNRF3 ZSCAN2 ZSCAN26 ZSCAN9 ZSWIM3 ZSWIM5 ZWINT ZZEF1
